Paper: PMC5729340
Source: Rummagene, which extracts columns of genes from supplementary tables. Genes are given as human symbols even where the study used another organism, and not in the table's order.

Column: leu2017116x1.docx-6-Target
Caption: Click here for additional data file
Genes (12): ACTB AKT1 BAX BBC3 CD38 DNMT3A GAPDH PCNA PMAIP1 PTPRC TET2 WT1
